Paper: PMC4935943 (part 3 of 3)
Gene lists read by software from the paper's tables and supplementary files (Rummagene). Names were converted to human gene symbols, whatever the organism studied; row order is not kept.

Column: srep28851-s2.xls-S3_-_SGBS_DE_probes-Unnamed_21
Caption: Supplementary File 2
Genes (998): ABCA6 ABCB9 ABCC1 ABCC2 ABCC4 ABCG1 ABHD3 ABHD8 ABL2 ABLIM2 ABLIM3 ACAA2 ACAD8 ACHE ACKR1 ACKR3 ACOX2 ACSM5 ACTG2 ADAM12 ADAM17 ADAM19 ADAMTS18 ADAMTS9 ADAP1 ADGRF5 ADHFE1 ADM ADRA2A AEBP1 AGPAT4 AGTRAP AHCY AHNAK AHNAK2 AK5 AKAP13 AKAP17A AKAP19 AKR1D1 ALDH1A3 ALDH2 ALDH3B1 ALOX5AP ANGPTL4 ANKRD37 ANO3 ANTXR2 AP1B1 AP3M2 APLP2 APRT AQP8 ARFGAP3 ARG2 ARHGEF16 ARHGEF2 ARHGEF3 ARL6IP6 ARNT2 ARPC1B ARSD ASF1B ASPM ATF3 ATG101 ATP1A1 ATP1A2 ATP5MC1 ATP6V1C1 ATP6V1E2 ATR ATXN2L AUNIP AXIN2 AZGP1 BABAM2 BAIAP2L2 BARD1 BBOX1 BCAT2 BCL2L1 BCL7B BDH1 BGN BHLHE40 BHLHE41 BLOC1S2 BMP6 BMPR1A BOD1 BPNT2 BRI3 BRSK1 BSCL2 C11orf87 C11orf96 C12orf76 C14orf180 C18orf54 C19orf73 C1GALT1C1 C1QTNF1 C3 C7 CA12 CA4 CABYR CADM3 CALCRL CAMK1D CAMK2N1 CAMP CAND2 CAPG CASZ1 CAVIN2 CBX7 CCDC107 CCDC28A CCDC80 CCDC85A CCDC86 CCL2 CCM2 CCN1 CCNB1 CCNB2 CCPG1 CD34 CD52 CD72 CDC14B CDC20 CDC42EP4 CDC7 CDCA7 CDK2AP2 CDK5RAP1 CDK5RAP2 CDK6 CDKN2B CDR2L CENPI CEP120 CERS2 CERS5 CERT1 CES1 CHI3L1 CHI3L2 CHIA CIAO2A CIART CILP CITED4 CKAP2 CKAP2L CKMT1B CLCF1 CLDN1 CLDN23 CLEC3B CLIC6 CLIP3 CMKLR2 CMTM7 CMTM8 CNOT1 CNPPD1 CNPY3 COL18A1 COL27A1 COL4A5 COL4A6 COL5A1 COL6A3 COMP COQ8A COX14 CPA2 CPEB1 CPEB4 CPNE8 CPT1B CRABP2 CREBRF CREG1 CRELD1 CRELD2 CRISPLD2 CRPPA CRYAB CSAD CSRNP2 CSTF2T CSTF3 CTDSPL CTH CTIF CTPS1 CTRL CTSA CTSB CTSD CTSL CUTC CUX1 CXCL12 CXCL2 CXCL6 CXCL8 CYB561 CYC1 CYFIP2 CYP1B1 CYP2C18 CYP2U1 CYP4B1 CYP4F11 CYP4F22 DAB2 DCLK2 DCUN1D4 DDAH2 DDIT3 DEFB1 DENND2D DGCR6 DGKI DHDH DHRS11 DIXDC1 DKK1 DLAT DLGAP2 DLGAP5 DMKN DNAAF9 DNAH1 DNAJB1 DNAJB11 DNAJB9 DNAJC12 DNASE1L1 DOK5 DPP9 DPYSL4 DTNBP1 DUS2 DUSP1 DUSP10 DUSP14 DUSP16 DUSP5 DUSP8 DYNLL1 DYRK3 EBAG9 ECE1 ECHDC3 ECM1 EDEM1 EDNRB EEF1A1 EEIG1 EFCAB3 EFHD1 EFNB1 EFNB3 EFS EGFLAM EGR1 EHHADH EIF1AY EIF5 EIF5A ELAPOR2 ELF4 ELOVL3 EMCN EMG1 EMP3 ENOPH1 EPHB4 EPHX1 EPHX2 ERICH1 ERRFI1 ESR2 ETV5 EVA1B EVI2B EWSR1 F2RL2 FABP5 FABP7 FAM131A FAM167A FAM20A FAM89A FANCE FAR2 FASTKD4 FBL FBXL20 FBXO10 FBXO32 FBXW10B FEM1B FGF13 FGF2 FGFRL1 FHL1 FICD FJX1 FKBP2 FLCN FLRT1 FLVCR2 FMNL2 FMOD FNDC11 FNIP1 FOLR3 FOS FOSB FOSL1 FOSL2 FOXO4 FRMD3 FYN FZD9 GAB2 GABARAPL1 GABRE GADD45A GALE GARIN1B GAS6 GCHFR GCLM GDF11 GDF15 GFUS GIPC1 GKN1 GLYAT GNL3 GNPDA1 GPD1L GPER1 GPNMB GPR34 GPRC5C GPSM1 GPX3 GPX7 GRAMD2B GRAMD4 GRAP GRB10 GRIA3 GRK3 GTF2IRD1 GTPBP2 H2AC19 H2AC20 H3C6 H4C3 HABP4 HAS2 HBP1 HCST HEATR4 HELZ2 HEPH HERPUD1 HEXA HEY1 HINFP HINT3 HIP1R HLA-DMA HLX HMGCS1 HMGCS2 HMGXB4 HMMR HMOX1 HOXA10 HOXB8 HOXD8 HPS4 HS1BP3 HSD11B1 HSD11B2 HSD17B14 HSPA5 HSPA8 HSPB2 HSPBAP1 HYAL3 HYOU1 ICAM2 ID2 ID3 IDO2 IER5L IFI44 IFIT3 IFRD1 IGF1R IGFBP2 IGFBP6 IL1B IL1R2 IL33R IQSEC1 IRF2BP2 ITIH5 ITM2C JADE2 JARID2 JMY JOSD1 JUN KANK3 KANSL1L KAZALD1 KCNB1 KCNE4 KCNIP3 KCNK12 KCNK4 KDSR KIAA0930 KIF26B KLF10 KLF12 KLF4 KLHL20 KLHL21 KNL1 KRT16 KRT17 KRT78 KRT79 KRTAP1-3 LAMA1 LAMA5 LAMB3 LAMC2 LAMC3 LAMTOR5 LARGE1 LARP6 LARS2 LDB2 LDHA LETM1 LGALS3 LHFPL2 LIN7B LIN9 LIPG LITAF LNPEP LPAR1 LPCAT3 LPIN2 LRBA LRP1 LRRC17 LRRC37B LRRC4C LRRN3 LRRN4CL LTBP2 LTV1 LUM LXN LY86 LY96 LYSET MAFF MAFG MAGED1 MAGED4 MAGED4B MAL2 MAMLD1 MANF MAOA MAP3K8 MAPK8IP2 MAPRE3 MARCKSL1 MARCO MATN2 MATR3 MAX MBP MCTP1 MCUB MDK MDP1 MECOM MEF2C MEST METRNL METTL25B MEX3B MFHAS1 MGAT3 MGAT4B MGLL MIA3 MICOS10 MID1IP1 MIEF1 MIS18BP1 MLPH MLYCD MMD MMP19 MMP2 MMP28 MND1 MOB3B MOGAT1 MPDZ MR1 MRPL12 MRPL41 MSANTD3 MSC MSR1 MT1F MT1G MT1M MTARC2 MTMR4 MVD MYLK MYOM2 NAA25 NACAD NAGLU NAMPT NAV1 NCALD NCLN NCOA7 NDRG1 NEMP1 NES NFE2L1 NGF NGRN NINJ2 NKD2 NLGN1 NMUR1 NNAT NNMT NOP16 NOP58 NOS3 NOTO NPAS2 NQO1 NR1D2 NR1H2 NR2F1 NR2F6 NREP NRIP1 NRP1 NRXN2 NSDHL NSMAF NSMCE2 NTRK2 NUDT1 NUDT11 NUPR1 OASL ODAD1 OGDHL OGFR ORAI3 ORM1 ORM2 OSBPL7 OSER1 OSGIN1 OTUD1 OXCT1 P2RY12 PAICS PALM PALMD PAM PAMR1 PANX2 PBX4 PCGF1 PCK2 PCOLCE PCSK1 PDE7B PDHB PDK3 PDK4 PDLIM1 PDSS1 PDZK1 PDZRN3 PELI2 PELO PEMT PFKFB4 PGA4 PGM2 PGRMC1 PHLDA1 PHOSPHO2 PHTF1 PID1 PIERCE1 PIGA PIM3 PIP4P1 PISD PITHD1 PITPNM1 PKD1L2 PKD2L1 PKN1 PLA2G2A PLA2G4C PLAGL1 PLAUR PLCXD1 PLEKHA7 PLEKHF1 PLEKHG3 PLEKHG6 PLEKHM1 PLIN2 PLOD2 PLPP4 PLPP5 PLS1 PLTP PMCH PMEPA1 PNLIPRP3 PODXL2 POLD2 POLN POLR2A POLR2J2 POLR3B PON2 POP1 PPFIA1 PPFIBP2 PPL PPP1R14B PPP1R15A PPP1R1A PPP1R3E PRAMEF17 PRDX4 PRG4 PRICKLE2 PRKAR1B PRKCD PRODH PROS1 PSAT1 PSMB8 PSME3 PTGDS PTGES PTGFRN PTP4A3 PTPN22 PUS7 PXK RAB11FIP1 RAB29 RAB32 RAB3IL1 RAB9A RAC2 RAD9A RALA RAP1GAP RAPH1 RASA1 RASGRP1 RASIP1 RBM24 RBPMS RBPMS2 RCAN1 RCE1 REEP6 RENBP RET RETREG1 RETREG2 RFESD RFTN1 RFX2 RGMB RGS20 RGS4 RILPL2 RIPOR3 RIT1 RMC1 RMI2 RND2 RND3 RNF125 RNF13 RNF130 RNF135 RNF145 RNF187 RNF24 RNGTT RORA ROS1 RP1 RPL13 RPL13A RPL29 RPL34 RPL36A RPL6 RPL8 RPP25 RPS15 RPS2 RPS24 RPS26 RPS4Y1 RRAD RRAGC RRAGD RTL9 RTN1 RUFY1 RXRG S100A13 S100A4 SAA1 SAA2 SAMM50 SASH1 SAT2 SCARA5 SCARF2 SCHIP1 SCRG1 SCUBE3 SDC4 SDF2L1 SEL1L3 SELENOK SELENOP SEMA3A SEPHS2 SEPTIN3 SERPINA3 SERPINB2 SERPINE1 SESN2 SETDB2 SEZ6L2 SFRP1 SGK1 SH2D3C SH3BP4 SH3BP5L SH3KBP1 SH3PXD2A SH3PXD2B SHROOM3 SIAH2 SIPA1L2 SIRPA SLC11A2 SLC16A3 SLC18B1 SLC19A1 SLC1A3 SLC22A25 SLC25A20 SLC25A22 SLC25A25 SLC25A28 SLC27A3 SLC29A1 SLC2A1 SLC2A12 SLC2A3 SLC2A5 SLC2A6 SLC2A8 SLC30A1 SLC31A2 SLC35F2 SLC38A10 SLC38A7 SLC39A14 SLC3A2 SLC48A1 SLC5A6 SLC67A1 SLC7A11 SLC7A8 SLC9A1 SLC9A6 SLCO3A1 SLFN5 SMAD3 SMARCE1 SMIM11 SMIM29 SMIM43 SMOC1 SNAP23 SNCG SNN SNRK SNRPF SNX5 SOD2 SOS1 SOX4 SPAG9 SPOCD1 SPON1 SPON2 SPP1 SPPL3 SPRED2 SPTLC3 SPTSSA SQSTM1 SRPK2 SRPX SRXN1 SSC5D ST3GAL5 STC2 STK26 STK40 STMN2 STX3 STXBP6 SULF2 SV2A SWAP70 SYBU SYNDIG1 SYVN1 TAF1D TAMM41 TAPBP TBATA TCEA3 TCN2 TENT5C TF TGIF1 THOP1 THY1 THYN1 TIMM17A TIMP4 TLCD1 TLE2 TM4SF1 TMED5 TMEFF2 TMEM100 TMEM106C TMEM108 TMEM116 TMEM132A TMEM140 TMEM170A TMEM171 TMEM260 TMEM38B TMEM50B TMEM60 TMEM63A TMSB15B TMT1B TMTC2 TNC TNFAIP6 TNFRSF11B TNFRSF12A TNFSF13 TNMD TNS1 TOLLIP TOM1L2 TOP2A TP53BP2 TP53I3 TP53INP2 TPRG1L TPST1 TPX2 TRABD2A TRAF3IP2 TRAPPC14 TRIB1 TRIB3 TRIM16 TRIM37 TRIP13 TRO TSC22D3 TSHR TSPAN13 TTF2 TTPAL TTYH3 TUBA4A TUBB TUBB6 TWF2 TWIST2 TXNIP TXNRD1 UAP1L1 UBALD2 UBASH3B UBP1 UCN UCP1 UCP2 UGCG UGT1A1 UGT2B7 UNC5B UPP1 UST VAC14 VAMP1 VARS1 VASN VAT1 VEZF1 VHL VPS26C VWA5A WARS1 WASHC2C WIPI1 WNK4 WWC1 XBP1 XPO4 XPR1 YARS2 YPEL2 ZBTB46 ZC2HC1C ZC3H12A ZCWPW1 ZFAND2A ZFAND2B ZFAND3 ZFAND5 ZFP36 ZFP36L2 ZHX2 ZNF189 ZNF207 ZNF385A ZNF385B ZNF436 ZNF462 ZNF469 ZNF589 ZNF746

Column: srep28851-s2.xls-S6_-_Receptors-Unnamed_0
Caption: Supplementary File 2
Genes (156): ACKR5 ACVRL1 ADORA1 ADORA2A ADRA1A ADRA2A AGTR2 AR BDKRB1 BMPR1A BMPR1B BMPR2 CD19 CD28 CD36 CD3E CD4 CD44 CD8A CHRM1 CHRM2 CHRM4 CHRNA7 CHRNE CNR1 CNR2 CSF1R CSF2RB DLL1 DRD1 DRD2 DRD3 EFNB2 EGFR EPOR EPS15 ERBB2 ERBB3 ESR1 ESR2 F2R F2RL1 FAS FCER1A FGFR2 FGFR3 FRS2 FZD1 FZD2 FZD4 FZD5 FZD6 FZD7 FZD8 FZD9 GABBR1 GABRA1 GHR GLRA1 GRIN2A GRM7 HTR1A HTR2A HTR2C HTR4 IFNAR1 IFNGR1 IGF1R IL12RB2 IL13RA1 IL13RA2 IL1R1 IL2RG IL4R IL6R IL6ST INSR ITGA6 ITGA9 ITGB4 ITPR1 KDR KIR2DL1 KIT KLRK1 LEPR LPAR2 LPL LRP1 LRP5 LRP8 MACROD1 MAP3K13 MDFI MST1R MUSK NCR1 NGFR NOTCH3 NOTCH4 NTRK1 NTRK2 OPRD1 OPRK1 OPRL1 OPRM1 PAWR PDGFRA PDGFRB PLCG1 PPARA PPARD PPARG PSEN1 PTAFR PTCH1 PTCH2 PTPRN PTPRO PTPRR PTPRU RAC1 RAPGEF5 RBP1 RPSA SDC1 SLC52A2 SRPRA SSTR1 SSTR2 TAX1BP3 TGFB1I1 TGFBR1 TGFBR2 TGFBR3 TGFBRAP1 TLR1 TLR10 TLR2 TLR3 TLR4 TLR5 TLR6 TLR7 TLR8 TLR9 TNFRSF10A TNFRSF10B TNFRSF1A TNFRSF1B TNFRSF25 TNFRSF6B TNFRSF9 TRA VLDLR ZFYVE9
